Paper: PMC8059806 (part 38 of 52)
Gene lists read by software from the paper's tables and supplementary files (Rummagene). Names were converted to human gene symbols, whatever the organism studied; row order is not kept.

Column: pone.0249406.s001.xlsx-2434-Unnamed_2
Genes (1992): AACS, AADAT, AAMP, AARD, AARSD1, ABAT, ABCB8, ABCC10, ABCD1, ABCD4, ABCG4, ABHD14B, ABHD8, ABI3, ABLIM3, ABR, ACAD10, ACADM, ACADSB, ACLY, ACOT13, ACOX2, ACP3, ACP4, ACRBP, ACSF2, ACSF3, ACSM2A, ACSS2, ACTL6B, ACVR1B, ADAM19, ADAM23, ADAMTS15, ADAP2, ADAT1, ADCY7, ADCYAP1, ADD2, ADD3, ADGRL3, ADHFE1, ADIPOQ, ADIPOR2, ADORA1, AGAP2, AGER, AGPAT1, AGPAT5, AHCY, AHCYL2, AIFM3, AJUBA, AK3, AKT1S1, AKT3, ALDH18A1, ALDH3A2, ALDH3B1, ALDH5A1, ALDOA, ALDOB, ALDOC, ALG11, ALOX5AP, ALPK1, ALPK2, ALPL, AMD1, AMIGO1, AMOTL1, AMOTL2, ANAPC11, ANGEL2, ANGPTL4, ANGPTL6, ANK3, ANKIB1, ANKRD16, ANKRD40, ANKRD54, ANKZF1, ANXA3, AOC3, AP1G1, AP1G2, AP3M1, AP3S2, APBA2, APC, APLNR, APOL3, AQP1, AQP4, ARCN1, AREL1, ARF1, ARFGAP2, ARFGAP3, ARFGEF1, ARFIP1, ARHGAP1, ARHGAP18, ARHGAP4, ARHGDIB, ARHGEF19, ARHGEF3, ARHGEF4, ARHGEF7, ARIH1, ARL16, ARL4A, ARLN, ARMC7, ARMC8, ARMCX6, ARPP21, ARRDC2, ARSB, ASAP1, ASB16, ASB6, ASCC2, ASF1B, ASIC1, ASS1, ATAD2B, ATF7, ATG12, ATG14, ATG4C, ATN1, ATOH1, ATOH8, ATOSA, ATP11A, ATP13A1, ATP1A2, ATP1B4, ATP6V0A1, ATP6V0D1, ATP6V0D2, ATP6V0E1, ATP6V1C1, ATP6V1G2, ATP8B2, ATXN2L, ATXN7L3, ATXN7L3B, AVIL, AVPI1, B3GAT3, B3GNT3, B4GALNT1, B4GALNT4, B4GALT1, B4GALT2, B4GALT7, BACE1, BACH2, BAHCC1, BAIAP2, BAIAP2L2, BAMBI, BATF3, BAZ1B, BBOF1, BCAT2, BCL11A, BCL2L1, BCL7B, BET1L, BHLHE40, BIN2, BLOC1S5, BLVRA, BMP2, BMP4, BMP6, BMPER, BOC, BOD1L1, BORCS7, BPGM, BPIFC, BRD9, BRI3, BRPF1, BSDC1, BTBD19, BTC, BUB1, BYSL, C12orf71, C1GALT1C1, C1QBP, C1QTNF1, C1QTNF3, C1R, C1orf122, C2CD2L, C7, C8A, C8B, C9, C9orf50, CA12, CACNA1S, CACNB2, CACNG3, CALCOCO1, CALCR, CALR3, CALU, CAMK2D, CAMKK1, CANX, CAPN11, CAPN15, CAPN5, CAPN8, CARD10, CARM1, CARMIL3, CARNS1, CASKIN2, CASQ2, CASR, CAST, CATSPERG, CAV3, CAVIN1, CBLN3, CBLN4, CBX6, CC2D1A, CCAR2, CCDC120, CCDC124, CCDC127, CCDC136, CCDC137, CCDC17, CCDC3, CCDC32, CCDC69, CCDC70, CCDC77, CCDC8, CCDC85C, CCDC88B, CCDC90B, CCDC91, CCDC97, CCL1, CCL11, CCL21, CCL25, CCNG1, CCNY, CCR7, CD14, CD164, CD2, CD300LG, CD320, CD33, CD3E, CD46, CD5, CD7, CD99, CDC23, CDC25A, CDC25B, CDC40, CDC42, CDC42BPG, CDC42EP2, CDC42SE2, CDC7, CDCA7, CDH10, CDHR5, CDIPT, CDK11B, CDK16, CDK18, CDKAL1, CDKN1A, CDKN2B, CDKN2C, CDPF1, CDR2, CDS2, CDT1, CEACAM19, CELF3, CEMIP2, CEND1, CENPC, CEP250, CEP290, CERS2, CERS3, CERS5, CES2, CETN2, CFAP61, CFAP73, CFTR, CGREF1, CHCHD10, CHCHD3, CHD2, CHD5, CHERP, CHMP6, CHMP7, CHP2, CHRAC1, CHST12, CHST14, CHST2, CHST4, CHTF8, CHURC1, CIAPIN1, CIC, CIDEC, CIITA, CIRBP, CISD3, CKAP2L, CLCN7, CLDN12, CLDN16, CLDN18, CLDN19, CLDN2, CLDN3, CLDN5, CLIC2, CLIC3, CLN3, CLN6, CLSTN3, CLTB, CLYBL, CMC1, CMTM6, CMTM7, CNDP2, CNGA2, CNIH3, CNN1, CNNM4, CNOT12, CNOT2, CNOT4, CNOT9, CNPY4, CNR2, CNTNAP4, COL6A2, COL8A1, COLEC12, COLGALT1, COLQ, COMMD7, COMMD9, COPS7B, COPZ1, COQ8A, COQ9, CORO2A, COX10, COXFA4L2, CPEB3, CPLANE1, CPLX3, CPNE9, CPOX, CPQ, CPS1, CPT1B, CRACR2A, CRCP, CREB3L1, CREB3L2, CREB3L3, CREBBP, CREG1, CRHR2, CRIPT, CRISPLD2, CRMP1, CRP, CRYZ, CSDC2, CSF2, CSF3, CSGALNACT1, CSNK1D, CSRP1, CST3, CSTF1, CSTF2T, CTCF, CTCFL, CTDSP1, CTNNA1, CTNS, CTSA, CTSD, CUEDC1, CUX2, CWC27, CX3CR1, CXCL12, CXCL2, CXCR2, CYB561, CYB5R3, CYFIP2, CYP19A1, CYP1A1, CYP1B1, CYP2S1, CYP2U1, CYP3A5, CYP51A1, CYP8B1, CYTH3, CYTH4, D2HGDH, DAGLB, DAP, DAPK3, DAPP1, DARS2, DAZL, DBN1, DBNDD1, DBNL, DBT, DCAF11, DCAF15, DCLK1, DCN, DCPS, DCSTAMP, DCTD, DCTN1, DCXR, DDAH1, DDB1, DECR2, DEDD2, DEK, DENND4B, DES, DGAT2, DGCR6L, DGKD, DGKQ, DHCR24, DHCR7, DHRS11, DHRS13, DHTKD1, DHX32, DHX58, DIAPH2, DIP2C, DIRAS2, DLG3, DLG5, DLGAP3, DLL4, DMTN, DMWD, DNAJA2, DNAJB1, DNAJB5, DNAJC11, DNAJC17, DNAJC18, DNAJC27, DNAL1, DNASE1, DNASE1L2, DNMT3A, DNTT, DNTTIP1, DOK4, DOLPP1, DPAGT1, DPF1, DPF2, DPH6, DPM2, DPYSL2, DPYSL4, DRC4, DRD2, DSG3, DSTYK, DTNA, DTNB, DTX3, DUOXA1, DUS1L, DUSP18, DUSP3, DUSP7, E2F6, EBP, ECE1, ECE2, ECHDC2, EDEM2, EDN2, EDNRA, EEF1AKMT1, EEF1AKMT3, EEF2, EEIG1, EFCAB6, EFHD2, EFNA1, EFS, EGFR, EHD2, EHMT2, EI24, EIF2A, EIF2AK1, EIF2B1, EIF3J, EIF4H, EIF5A, EIF5B, ELAVL1, ELAVL4, ELF3, ELL, ELMO1, ELOVL1, ELOVL5, ELP3, EME1, EMX2, ENDOD1, ENDOU, ENDOV, ENO1, ENOPH1, ENTPD6, ENTR1, EPHA4, EPHB1, EPHX2, ERCC6L2, ERLIN1, ERLIN2, ESYT1, ETV4, ETV5, EVI5L, EXOC2, EXOC3, EXOSC2, EXTL1, F8, F9, FA2H, FADS2, FAF2, FAM117A, FAM151B, FAM162B, FAM167A, FAM168B, FAM181B, FAM20C, FAM216B, FAM228B, FAM234A, FAM53C, FAM78A, FAN1, FANCC, FAR2, FARP1, FARP2, FAS, FATE1, FBH1, FBP2, FBXL16, FBXL8, FBXO10, FBXO2, FBXO25, FBXO38, FBXO44, FBXO47, FBXW5, FBXW8, FBXW9, FEM1A, FGF18, FGF2, FGFBP1, FGFR4, FHAD1, FHL1, FIBIN, FKBP14, FKBP5, FKBP8, FKRP, FLCN, FMNL3, FMO2, FMO5, FMOD, FNBP1L, FNDC4, FNTB, FOLR2, FOSB, FOXI1, FOXJ1, FOXJ2, FOXN3, FRMD4A, FRMD4B, FRMD8, FSCN1, FSHR, FSTL1, FSTL5, FTH1, FUNDC2, FXN, FXYD1, FZR1, G3BP1, GAB3, GABARAPL1, GABRB3, GABRD, GABRE, GABRP, GAL3ST3, GALNT6, GAPVD1, GAS7, GATA2, GATA4, GATD1, GBP4, GCK, GCNT1, GCSH, GDF10, GDPD5, GFAP, GFER, GFI1, GFOD2, GFRA1, GGA1, GHRHR, GIGYF2, GINS1, GINS3, GINS4, GJA1, GLA, GLCE, GLS, GLT6D1, GLTP, GLYR1, GMEB2, GMPPB, GNAI2, GNAL, GNAO1, GNB2, GNG3, GNG4, GNG7, GNPDA1, GNPTAB, GNPTG, GNS, GOLGA1, GOLGA7B, GOLPH3, GOT1, GPBAR1, GPC1, GPD1, GPM6B, GPR155, GPR17, GPR176, GPR62, GPR65, GPRC5A, GPX3, GRB10, GRB7, GRIA2, GRK4, GSG1L, GSKIP, GSTM1, GSTM2, GTF2E1, GTPBP1, GTPBP2, GUCA1B, GUSB, H2AC25, HABP2, HACD4, HADH, HADHB, HAO2, HAPLN3, HARS1, HASPIN, HAUS2, HAUS5, HCLS1, HDAC1, HDGFL1, HDGFL2, HECTD3, HEMK1, HEPACAM, HEPACAM2, HES2, HEY2, HHEX, HIF3A, HIRA, HMBS, HMG20A, HMG20B, HMGA1, HNF4G, HNRNPUL1, HOXA10, HOXA9, HOXB9, HOXC9, HOXD10, HP1BP3, HPCAL1, HPCAL4, HPD, HPN, HPS1, HPS3, HPS4, HR, HSD17B14, HSPA4, HSPB1, HSPB2, HSPB8, HSPG2, HTR5A, HUS1, HVCN1, ICA1, IDH3B, IER2, IFNAR1, IFNAR2, IFT20, IFT38, IGF2, IGLL1, IHH, IKBKB, IKBKG, IL10, IL10RB, IL12RB1, IL1RN, IL21R, IL27, IL2RA, IL36RN, IL4R, ILDR2, INA, INO80B, INPP5B, INPP5D, INPP5K, INSIG1, INSL3, INTS3, INTS4, INTS7, INVS, IPO11, IPO13, IPO9, IQCE, IQCK, IQGAP1, IRAG1, IRAK1, IRF8, IRF9, IRGC, IRX2, IRX5, ISCU, ISLR, IST1, ISX, ITFG2, ITGA3, ITGA5, ITGB1, ITK, ITM2C, ITPKA, ITPR1, ITPRIP, IVD, JOSD1, JPH4, JUP, KANK4, KANSL2, KAT7, KATNIP, KBTBD4, KCNIP2, KCNJ11, KCNK2, KCNMB1, KCNN4, KCNRG, KCTD10, KCTD11, KCTD15, KCTD19, KCTD7, KCTD9, KEAP1, KHDRBS1, KIAA0319L, KIF20A, KIF5B, KIT, KLC2, KLC4, KLF1, KLF4, KLF5, KLHDC1, KLHL18, KLHL33, KLHL40, KLK10, KLK5, KLK6, KMT5A, KNG1, KPNA1, KRI1, KRT222, KRT31, KRT36, KRT5, KRT6A, KRT71, KRT74, KRT8, KRT82, KRTAP4-7, KYAT1, LAD1, LAMB3, LAMP2, LASP1, LATS1, LBP, LDB3, LDHD, LDLR, LEMD1, LEP, LEPROT, LGALS12, LHPP, LHX2, LHX3, LIMD2, LIMK2, LIMS2, LIPA, LITAF, LMAN1L, LMAN2, LMBR1, LMCD1, LOXL3, LOXL4, LPAR5, LPIN3, LPL, LPO, LPXN, LRATD2, LRG1, LRP10, LRRC10B, LRRC17, LRRC20, LRRC23, LRRC3, LRRC36, LRRC41, LRRC47, LRRC71, LRRTM3, LSP1, LSS, LTB4R, LTBP3, LTBR, LTO1, LY6E, LY6H, LY86, LYG2, LYN, LYPD1, LYPD2, LYPLA1, LYPLAL1, LZTS2, LZTS3, MAB21L1, MAB21L4, MAD2L1BP, MADD, MAF1, MAFG, MAGT1, MAK, MALL, MAMSTR, MAOB, MAP2K1, MAP2K3, MAP4K2, MAP6, MAP6D1, MAPK8IP3, MAPKAPK3, MAPRE3, MARCHF3, MARCHF7, MARCHF8, MARCKS, MARK2, MASP1, MAT1A, MBL2, MBNL1, MBP, MC1R, MCAM, MCEMP1, MCHR1, MCL1, MCPH1, MCUB, MDFIC, MDGA1, MED26, MEF2A, MEOX1, MEP1B, METAP1, METRNL, METTL21A, MFAP3, MFGE8, MFSD6L, MGRN1, MGST3, MIA3, MICALL1, MICU1, MIDEAS, MIEF1, MIEN1, MINK1, MIOX, MKS1, MLPH, MLST8, MLX, MMS19, MOB3A, MOB3C, MOBP, MOCS2, MOGAT2, MON1B, MPDZ, MPP1, MPZL1, MRAP2, MRM1, MROH1, MRPL1, MRPL3, MRPL34, MRPL49, MRPL51, MRPL53, MRPL54, MRPL55, MRPS2, MRTFB, MRTO4, MSL3, MSX1, MTA3, MTCH2, MTCP1, MTERF4, MTFR2, MTG1, MTG2, MTHFR, MTMR10, MTMR3, MTMR4, MTOR, MXD1, MXD4, MXRA8, MYADML2, MYBPC1, MYBPH, MYD88, MYH9, MYL4, MYL9, MYNN, MYO15B, MYO19, MYO1D, MYO1G, MYO9B, MYOC, N4BP2L1, NAALADL1, NACC1, NAGA, NAGLU, NAIF1, NAP1L4, NAPG, NARS1, NAT1, NAT10, NCAM1, NCAN, NCAPG2, NCAPH, NCBP1, NCEH1, NCF2, NCK2, NDE1, NDOR1, NDRG4, NDUFA8, NDUFS6, NECAB2, NECAP1, NECTIN4, NEUROD6, NFAM1, NFE2L1, NFIA, NFIC, NFKBID, NFKBIE, NFYA, NGEF, NGFR, NGRN, NHERF1, NHP2, NICN1, NIPAL2, NIPSNAP1, NKD1, NKIRAS2, NLGN2, NLGN3, NMBR, NMNAT2, NOB1, NOBOX, NOL10, NOL4, NOP53, NOXA1, NPEPL1, NPHP1, NPLOC4, NPR1, NR1H2, NR1I2, NR4A2, NRBP2, NRROS, NRSN2, NRXN2, NSG2, NSL1, NTF3, NTNG2, NUCB1, NUDT16L1, NUDT4, NUDT5, NUDT7, NUMA1, NUMBL, NUP188, NUPR1, NWD1, NXPE4, OASL, OCRL, ODAD3, ODAD4, OGDH, OPALIN, OPTC, ORAI3, OS9, OSBP2, OSBPL5, OSMR, OTOP3, OTOS, OXLD1, OXSR1, P2RX3, P2RX4, P2RY13, P2RY2, P3H1, P4HA2, PABIR1, PACSIN1, PACSIN2, PADI1, PAK6, PALM, PALM2AKAP2, PAMR1, PAQR3, PAQR4, PARD6G, PARP11, PARP16, PATZ1, PAX5, PAXBP1, PAXIP1, PCBD1, PCDH12, PCDH18, PCGF5, PCIF1, PCK2, PCMTD1, PCNX4, PCSK1N, PCYOX1L, PCYT2, PDCD1, PDE1A, PDE2A, PDE4DIP, PDE6D, PDGFRA, PDGFRB, PDHA1, PDLIM3, PDLIM5, PDP1, PDXP, PECAM1, PELI1, PEX10, PEX11A, PEX11B, PEX26, PEX5L, PEX6, PEX7, PFKFB2, PFKFB3, PFN1, PGAM1, PGAM5, PGAP3, PGAP4, PGF, PGPEP1, PHACTR4, PHC2, PHETA2, PHF12, PHKG1, PHLDA1, PHOSPHO1, PHYHIP, PI16, PI3, PI4K2A, PI4KB, PIAS3, PID1, PIGM, PIGR, PIGT, PIK3CG, PIK3IP1, PIK3R2, PIK3R6, PILRA, PIMREG, PINK1, PIPOX, PISD, PITPNB, PKLR, PLA2G15, PLA2G2F, PLA2G5, PLAAT1, PLBD2, PLCB3, PLEKHA3, PLEKHB1, PLEKHB2, PLEKHH3, PLIN3, PLLP, PLPBP, PLS3, PLSCR3, PLVAP, PLXDC2, PMF1, PMM1, PMP22, PNKD, PNMA2, PNMA8A, PNPLA6, PNPO, PNRC2, PODN, PODXL, POFUT2, POGK, POGZ, POLD3, POLDIP2, POLR3A, POLR3D, POLR3GL, POLR3H, POU2AF1, POU6F2, PPFIA3, PPFIBP2, PPIE, PPIL1, PPIL2, PPIL4, PPM1K, PPP1R10, PPP1R16B, PPP1R1B, PPP1R27, PPP1R37, PPP1R3C, PPP2R2B, PPP2R3A, PPP2R5B, PPP2R5C, PPP2R5D, PPT2, PRCP, PRDM1, PRDM6, PRDX2, PRDX3, PRDX6, PREB, PRELP, PRICKLE1, PRKCD, PRKCSH, PRLR, PRMT1, PRND, PRPF38A, PRPF8, PRPH, PRR12, PRR15L, PRRT1, PRUNE1, PRUNE2, PSAPL1, PSMD5, PSME3IP1, PSME4, PSTPIP1, PTAFR, PTCH1, PTDSS1, PTGS2, PTK7, PTMA, PTMS, PTP4A3, PTPA, PTPN18, PTPN6, PTPN7, PTPRG, PTPRJ, PTPRM, PTPRN, PTPRZ1, PTRH1, PTRHD1, PTTG1IP, PUS3, PXMP4, PYCARD, PYCR1, PYCR2, PYCR3, PYGM, QKI, QPCTL, QRSL1, R3HDM4, RAB11FIP5, RAB15, RAB26, RAB29, RAB2A, RAB35, RAB37, RAB39B, RAB3IL1, RAB40C, RAB5A, RAB6A, RAB7A, RAB7B, RAB9A, RABAC1, RABEP1, RABGAP1L, RABL3, RAD1, RAD23B, RAD51, RAD51B, RAG2, RALGAPA1, RALY, RANBP10, RANBP3, RANGAP1, RAPGEF4, RAPGEFL1, RARA, RASD2, RASEF, RASGRP1, RASSF5, RASSF7, RAVER1, RAVER2, RAX2, RBBP9, RBM42, RBPMS2, RCAN3, RCC1L, RCL1, RCN3, RCVRN, RDH10, RDH13, RECQL5, REEP2, REEP5, REEP6, REM1, RETREG2, RETSAT, REXO1, REXO4, RFC2, RFFL, RFT1, RFWD3, RFX2, RFXANK, RGP1, RGS14, RGS5, RHBDD1, RHBDF1, RHOG, RHOH, RHOJ, RHOT2, RICTOR, RILPL2, RIN1, RIN3, RIOK3, RMND1, RMND5B, RNASE1, RNASET2, RND2, RNF135, RNF144B, RNF185, RNF19B, RNF207, RNF31, RNF4, RNF5, RNPS1, ROBO2, ROBO4, ROMO1, ROR2, RPAP3, RPH3AL, RPL15, RPP14, RPRD1B, RPS19BP1, RPS6KA1, RPUSD1, RRP1, RRP36, RSAD2, RSPRY1, RTF1, RTL8C, RTN4, RUMY1, RYR1, S100A10, S100A14, S1PR3, S1PR5, SAP30BP, SARS2, SASH3, SAT2, SAXO4, SAYSD1, SBDS, SCAMP4, SCAMP5, SCARB2, SCFD2, SCN2A, SCN4B, SCNN1G, SCO1, SCRN1, SCUBE1, SCYL1, SCYL3, SDCBP2, SDHAF2, SDHB, SDHC, SDR16C5, SDR9C7, SEC13, SEC23A, SEC31B, SECTM1, SELENOO, SELP, SEMA4F, SEMA4G, SEMA6D, SENP2, SENP6, SEPTIN3, SERINC2, SERPINA5, SERPINA6, SERPINB6, SERPINB9, SERPINE1, SERPINF2, SERPINH1, SEZ6L2, SFRP1, SFT2D1, SFXN3, SFXN4, SGO1, SGSM1, SGSM2, SGTA, SH2B1, SH2D2A, SH2D3C, SH3BGR, SH3BGRL, SH3BP4, SH3BP5L, SH3GL2, SH3RF3, SHCBP1, SHISA2, SHISA5, SHMT1, SHOC2, SIAH1, SIAH2, SIDT1, SIGIRR, SIGMAR1, SIRAL2, SIRPA, SIRPB1, SIRT2, SIRT6, SIT1, SIX5, SKA2, SLA, SLA2, SLAMF7, SLC12A5, SLC13A3, SLC14A1, SLC16A1, SLC16A13, SLC18A2, SLC1A1, SLC22A5, SLC25A19, SLC25A24, SLC25A25, SLC25A29, SLC25A34, SLC25A41, SLC25A44, SLC25A51, SLC26A11, SLC27A1, SLC28A1, SLC2A1, SLC2A12, SLC30A7, SLC31A1, SLC35A4, SLC35E3, SLC37A2, SLC38A3, SLC39A14, SLC41A3, SLC43A3, SLC48A1, SLC49A4, SLC4A7, SLC5A6, SLC68A1, SLC6A7, SLC71A2, SLC7A4, SLC7A6, SLC7A8, SLC9A1, SLC9A6, SLC9A9, SLCO1A2, SLCO2B1, SMAP2, SMC3, SMG7, SMG9, SMIM1, SMPD4, SMPX, SMTNL2, SMURF1, SMYD1, SNAP29, SNCAIP, SNCB, SNCG, SNF8, SNN, SNUPN, SNW1, SNX11, SNX15, SNX16, SNX25, SOCS2, SOSTDC1, SOX15, SP140L, SP2, SPA17, SPAG11B, SPARC, SPATA2L, SPATA6L, SPATA7, SPATS2, SPEF1, SPI1, SPIN1, SPN, SPNS1, SPR, SPRYD4, SPSB1, SPSB4, SPTB, SPTBN5, SRD5A1, SRPK1, SRPX2, SSBP2, SSNA1, SSR1, SSR2, ST3GAL1, ST6GAL1, ST6GAL2, STAC, STAP1, STAR, STARD10, STARD7, STAT1, STAT3, STIM1, STK24, STK38, STMN3, STRA6, STRADB, STX18, STX5, STX7, STXBP1, STXBP5L, SULT4A1, SUMF2, SUMO3, SUPT4H1, SUPT7L, SURF2, SUV39H1, SV2A, SVOP, SWI5, SYCE2, SYNE1, SYNGR2, SYNGR3, SYNJ1, SYNPR, SYNRG, SYP, SYT1, SYT11, SYT13, TAB2, TADA3, TAF10, TAF6, TAGLN2, TAL1, TAMALIN, TARS3, TATDN3, TBC1D1, TBC1D10C, TBC1D17, TBC1D20, TBX19, TBX21, TBXA2R, TCF23, TCF7, TCF7L2, TCIRG1, TCL1B, TCN2, TCTA, TCTN1, TDRD3, TEAD3, TECTB, TEX261, TF, TFB1M, TFCP2, TFE3, TFR2, TGFBRAP1, TGIF1, TGM2, TGM5, TGOLN2, THAP6, THBD, THBS1, THEM6, THEMIS, THG1L, THNSL2, THSD1, THUMPD2, THY1, TIAM1, TICAM2, TIMM22, TIPE1, TLR10, TLR9, TM9SF4, TMBIM1, TMBIM4, TMCC2, TMED1, TMEM106A, TMEM120B, TMEM125, TMEM129, TMEM141, TMEM144, TMEM150A, TMEM156, TMEM161A, TMEM169, TMEM176B, TMEM177, TMEM182, TMEM184B, TMEM185A, TMEM229B, TMEM250, TMEM278, TMEM35A, TMEM38A, TMEM43, TMEM44, TMEM45A, TMEM63B, TMEM79, TMEM87A, TMEM98, TMOD1, TMOD2, TMPRSS4, TMX2, TNFAIP1, TNFSF13, TNFSF18, TNFSF8, TNK1, TNPO2, TNPO3, TNS1, TNS4, TOM1, TOM1L1, TOMM22, TOMM34, TOP3A, TP53, TPM2, TPM4, TPRN, TRAF1, TRAIP, TRAPPC9, TRARG1, TRAT1, TREM1, TRERF1, TREX1, TRIB2, TRIB3, TRIM11, TRIM2, TRIM29, TRIM46, TRIM47, TRIM63, TRIM9, TRMT10A, TRMT2A, TSEN2, TSEN54, TSKU, TSPAN11, TSPAN17, TSPAN4, TSPAN7, TSPEAR, TSR2, TTC9, TTC9C, TTI1, TTLL11, TTLL12, TTPAL, TTYH2, TUBAL3, TUBB4A, TUBGCP4, TULP3, TXNDC12, TXNRD1, U2AF2, UACA, UAP1, UBA7, UBE2D2, UBE2D4, UBE2L3, UBE2L6, UBE2V2, UBE2Z, UBIAD1, UBL4B, UBN2, UBOX5, UBR3, UBTD1, UCHL1, UCN3, UCP3, UMOD, UNC119, UNC13B, UNC13D, UPK1B, UQCRC1, URAD, URGCP, URM1, UROS, USF1, USH2A, USP18, USP2, USP30, USP5, UTP23, VAMP1, VAPB, VASN, VASP, VAT1, VAT1L, VCL, VCP, VPS16, VPS18, VPS25, VPS26B, VPS45, VPS54, VSTM1, VSTM2L, VTCN1, VWA1, VWA3B, WARS1, WASF2, WASF3, WDFY2, WDR48, WDR55, WDR81, WDR91, WFIKKN2, WHAMM, WIZ, WNK4, XIRP1, XKR8, YARS2, YBEY, YEATS2, YPEL1, YWHAB, ZACN, ZBTB9, ZC3H10, ZC3H18, ZC3H7A, ZC4H2, ZCCHC24, ZDHHC20, ZDHHC3, ZFAND1, ZFAND2A, ZFAND3, ZFAND4, ZFP36L1, ZFX, ZFYVE27, ZGPAT, ZKSCAN8, ZMYM3, ZMYND8, ZNF135, ZNF174, ZNF189, ZNF19, ZNF2, ZNF200, ZNF286A, ZNF304, ZNF317, ZNF341, ZNF345, ZNF362, ZNF383, ZNF384, ZNF395, ZNF408, ZNF502, ZNF521, ZNF547, ZNF644, ZNF688, ZNF740, ZNF76, ZNF784, ZNF821, ZPBP2, ZRANB1, ZSWIM1, ZXDC, ZYX

Column: pone.0249406.s001.xlsx-2444-Unnamed_2
Genes (1420): AARD, AASS, ABAT, ABCA4, ABCA9, ABCD3, ABHD14B, ABHD17B, ABI3BP, ABITRAM, ABRA, ABT1, ACADM, ACAP2, ACBD3, ACER3, ACRBP, ACSS3, ACTL7B, ACVR2A, ACVR2B, ACYP2, ADAM23, ADAT1, ADCYAP1, ADD3, ADGRD1, ADGRL2, ADGRL4, ADH5, ADK, AEBP2, AFTPH, AGGF1, AGPAT3, AGPAT5, AGT, AHCTF1, AHSG, AIMP2, AJUBA, AKIRIN1, ALDH18A1, ALDH1A1, ALDH3B1, ALDH7A1, ALG10, ALG11, ALKBH1, ALKBH2, AMMECR1, ANK3, ANKIB1, ANKRD13C, ANKRD17, ANKRD42, ANKRD46, ANKRD49, ANKS4B, ANOS1, ANXA4, ANXA5, ANXA8, AOAH, AOC3, AP1S3, AP5M1, APBA2, APBB2, APEX2, APIP, APOF, APOO, APP, APPL2, AQP1, AQP4, AREG, ARFIP1, ARG1, ARHGAP24, ARHGAP30, ARHGEF26, ARL5B, ARL6, ARL6IP5, ARMCX3, ARPP19, ARRDC2, ARRDC4, ARSB, ASAP2, ASB3, ASB5, ASB6, ASH1L, ASPN, ATF1, ATF6, ATOH1, ATP1B3, ATP1B4, ATP2A2, ATP5IF1, ATP6V0A2, ATP6V0E2, ATP6V1A, ATP6V1C1, ATP6V1D, ATXN7L3, ATXN7L3B, AZI2, B2M, B3GALT2, BAALC, BAG2, BANK1, BATF3, BBOF1, BBS7, BCAT1, BCL10, BCO2, BCOR, BDNF, BET1, BFAR, BIRC3, BLOC1S6, BLVRA, BMP2, BMS1, BNIP2, BOD1, BOLA1, BOLL, BORCS5, BORCS8, BPTF, BRAF, BRMS1L, BSDC1, BTBD16, C1QBP, C1QTNF3, C2CD5, C5AR2, C8A, C9, CA1, CA13, CA5B, CA8, CAB39, CACNG2, CALB1, CALCOCO2, CALCRL, CAMK2D, CAMK2N1, CAMTA1, CANX, CAPN6, CAPRIN1, CAPS, CAPZB, CARTPT, CATSPERT, CAV1, CAVIN1, CAVIN2, CAVIN4, CBX5, CBY2, CCDC127, CCDC14, CCDC171, CCDC32, CCDC59, CCDC63, CCDC77, CCDC80, CCDC85C, CCDC90B, CCNC, CCNG2, CCNI, CCNL1, CCNT2, CCR1, CD1A, CD1E, CD300LG, CD302, CD38, CD47, CD53, CD55, CD69, CD86, CDC42EP5, CDC50A, CDCA7, CDCA7L, CDH12, CDH17, CDH2, CDK7, CDKN1B, CDKN2AIP, CDKN2B, CDNF, CDV3, CDYL, CENPC, CENPE, CENPK, CENPQ, CEP120, CEP19, CFAP97, CGREF1, CHCHD3, CHEK1, CHERP, CHI3L1, CHIC2, CHMP2B, CHMP4C, CHODL, CHORDC1, CHRNA1, CHST2, CIAO1, CIBAR1, CIDEB, CILK1, CIMIP2B, CIPC, CLCA4, CLDN1, CLDN11, CLDN16, CLEC1A, CLHC1, CLK2, CLN3, CLSTN3, CMC1, CNGA3, CNOT11, CNOT2, CNOT7, CNTLN, COA5, COL11A1, COL15A1, COL17A1, COL8A1, COMMD10, COMMD8, COQ2, CORO2A, CPE, CPEB3, CPEB4, CPS1, CPTP, CRCP, CREBL2, CREBZF, CREG1, CRISPLD1, CRLF3, CRP, CRPPA, CRTAM, CRYBG2, CSDE1, CSNK1G2, CSNK1G3, CSPP1, CSRNP3, CTDNEP1, CTSS, CTTNBP2NL, CTXN3, CUL2, CX3CR1, CXCL10, CXCL13, CXCL3, CXCL8, CYP17A1, CYP19A1, CYP2U1, CYP4F2, CYTH4, DAAM1, DAPP1, DARS2, DAZL, DBR1, DCAF12, DCAF15, DCDC2, DCK, DCLK1, DCLK3, DCN, DCTD, DCUN1D4, DDHD2, DDIT4L, DDX6, DEK, DENND2C, DGKE, DHFR, DHX40, DIAPH3, DIP2B, DKK1, DMRT2, DNAH12, DNAI3, DNAJC13, DNAJC14, DNAJC25, DNAJC5B, DNTTIP2, DOCK8, DPH2, DPH3, DPH5, DPM1, DPP8, DPYSL2, DR1, DSC1, DSE, DSG1, DSG2, DTNA, DUOXA1, DUSP1, DUSP18, DUSP19, DYNC2I1, E2F6, EAPP, EBAG9, ECHDC1, EDEM2, EDNRA, EEF1A1, EEF1AKMT3, EFCAB7, EFNA4, EID1, EIF1B, EIF2A, EIF2S1, EIF5, ELAPOR2, ELL3, ELMO1, ELMOD2, ELOVL5, EMC10, EMCN, EMP2, ENDOD1, ENDOU, ENKUR, ENOPH1, EPAS1, EPB41L5, EPC2, EPHB1, EPPIN, ERAP2, ERCC6L2, ERGIC2, ERICH1, ERO1A, ERO1B, ESRP1, ETF1, ETFA, ETV5, EVI2A, EXOC5, F2R, F9, FABP5, FABP9, FAM120B, FAM162B, FAM168B, FAM177A1, FAM185A, FAM234B, FAM3C, FAR2, FASLG, FBH1, FBXL16, FBXL20, FBXL3, FBXO21, FBXO22, FBXO30, FBXO36, FBXO47, FBXO7, FCER1A, FCHO1, FCHO2, FDX1, FGD5, FGF2, FIRRM, FKBP14, FKBP5, FKBP9, FLRT3, FMO2, FMO5, FMR1, FNBP1L, FOXA3, FOXC2, FPGT, FRMD4B, FRMD6, FSTL1, FSTL5, FTO, FTSJ1, FUBP3, FZD1, FZD3, G2E3, G3BP2, GABRP, GAD1, GADD45B, GALNT6, GAS2, GATA2, GATB, GBA3, GBP4, GCA, GDA, GDAP1, GDF10, GDPD1, GEM, GET1, GFAP, GFI1, GFRA1, GHRHR, GIMAP5, GIPC1, GIPC2, GJA1, GJB2, GJB6, GLCE, GLO1, GLRX5, GLUD1, GLUL, GMCL1, GMFB, GMPPB, GNAI3, GNAO1, GNAT2, GNG7, GNGT1, GNPDA1, GOLGA4, GOLM2, GORAB, GOSR2, GPA33, GPALPP1, GPBP1, GPN1, GPNMB, GPR17, GPR52, GPR6, GPR85, GRAMD1C, GRB14, GRIA2, GRM7, GRPEL2, GSKIP, GSPT1, GSTA2, GUCY1A1, GUCY2F, GYPA, GYPB, H1-3, H2BC21, HACD3, HACE1, HAO1, HAO2, HAPLN1, HARBI1, HAUS6, HBP1, HCFC2, HDC, HEBP2, HELLS, HERC4, HES2, HEXIM1, HEY2, HILPDA, HLCS, HMCN1, HMGCL, HMGCR, HMGXB4, HNF4G, HNMT, HOXA10, HOXA9, HOXB2, HOXD4, HP1BP3, HPCAL4, HPDL, HS3ST5, HSD17B11, HSD17B12, HSD17B3, HSDL1, HSDL2, HSPA4, HSPB8, HTATIP2, HTR2A, IARS2, IFNAR1, IFNAR2, IFNGR1, IFRD1, IFT22, IGF2BP3, IKZF2, IL17A, IL17F, IL27RA, IL2RA, IL33, ILDR1, IMMP1L, INA, INTS4, IPMK, IPO11, IPO7, IQGAP1, IRAG1, IRAK1, ISL1, ISM1, ITCH, ITGA8, ITGB1, IVD, JAG1, JAK1, JARID2, JCHAIN, JMY, JPH1, KANK4, KAT7, KBTBD2, KCNAB3, KCNE4, KCNJ15, KCNJ2, KCNMB1, KCNMB4, KCNRG, KCTD18, KCTD5, KCTD9, KDM6A, KHDC4, KHDRBS2, KHDRBS3, KIF11, KIF2A, KIF5B, KLF1, KLF10, KLF11, KLF6, KLHL18, KLHL27, KLHL29, KLHL31, KLHL32, KLHL41, KLHL7, KLK10, KLRD1, KMT2E, KNG1, KRCC1, KRI1, KRR1, KRT33A, KRT80, L1CAM, LAMP2, LAPTM4B, LARS2, LATS1, LCK, LCORL, LCP2, LDHA, LGMN, LHFPL2, LIAS, LIMA1, LIN7C, LIX1, LKAAEAR1, LMBRD1, LNX1, LNX2, LONRF3, LOX, LPCAT3, LRIF1, LRP8, LRR1, LRRC10, LRRC10B, LRRC71, LRRC8D, LRRN4CL, LSS, LYPD1, LYPD3, LYPLA1, LYRM2, LYSMD2, LYST, LZTS3, MAD2L1, MAD2L1BP, MAGI3, MAGOH, MAK16, MAL2, MALT1, MANSC1, MAP2K4, MAP3K12, MAP3K8, MAP4K5, MAP6D1, MAPDA, MAPK10, MAPK13, MAPK8, MARK1, MARS2, MASP1, MASP2, MAT2A, MATN2, MB, MBIP, MBLAC2, MBNL2, MC2R, MCC, MDFIC, MED20, MEF2A, MERTK, METTL1, MFAP3, MFAP5, MFSD1, MFSD8, MGST1, MGST2, MIA3, MICU2, MID1, MID1IP1, MIER1, MIPOL1, MKNK1, MKRN1, MKS1, MLLT11, MLLT3, MME, MMP16, MOB1A, MOB3A, MOB4, MOCS3, MON1B, MOSPD1, MOSPD2, MPC2, MPDZ, MPHOSPH8, MPHOSPH9, MPZL1, MRPL10, MRPL3, MRPL32, MRPL53, MRPL55, MRPS27, MRS2, MS4A13, MSRA, MST1, MSTN, MTCH2, MTF2, MTMR6, MTMR9, MTSS1, MTTP, MUC15, MXD1, MYB, MYBPC1, MYCBP2, MYD88, MYF5, MYL1, MYLIP, MYNN, MYO9B, MYOM1, NAA15, NACC1, NAPB, NAT1, NCAM2, NCAN, NCAPD2, NCAPG2, NCBP1, NCEH1, NCK1, NCOA7, NDUFS1, NECTIN4, NEDD1, NEK1, NEK4, NELL2, NET1, NFE2L3, NFIC, NGFR, NHERF4, NIP7, NIPSNAP1, NIPSNAP2, NKG7, NKX2-1, NKX2-2, NKX2-3, NLK, NME9, NMT2, NMUR2, NOAZFP, NOC2L, NOC3L, NOCT, NOP10, NR1H4, NR2E1, NR2F1, NR2F2, NRAS, NRBF2, NRN1, NSL1, NSRP1, NSUN3, NSUN6, NUDCD1, NUDT12, NUDT5, NUDT9, NUP133, NUP155, NUP43, NUP54, NUP58, NVL, NXT2, OAT, OBI1, ODAM, ODF1, OGFOD1, OGT, OLR1, OOSP1, OPA1, OR12D2, OSR2, OTC, OTUD4, OXR1, OXTR, P2RY2, PABPC1, PALB2, PALMD, PANK3, PAOX, PAPOLG, PAQR4, PAQR8, PARD6G, PARP11, PATL1, PAXIP1, PBX3, PCDHA13, PCK1, PCMTD2, PCNA, PCNP, PCNX4, PCTP, PDCL, PDCL2, PDCL3, PDE4DIP, PDE6A, PDE6D, PDIK1L, PDLIM3, PDLIM5, PDS5B, PDZD9, PEAR1, PEG10, PERP, PEX12, PEX7, PF4, PFKFB2, PFN2, PGAM5, PGAP4, PGM2, PGM2L1, PHACTR1, PHAX, PHETA2, PHLDA2, PHYHIPL, PI15, PI4K2B, PIGP, PIGS, PIGV, PIK3R2, PIM2, PIPOX, PKD2, PKIB, PLA2G12A, PLA2R1, PLAC9, PLCE1, PLEKHA5, PLEKHB1, PLEKHF2, PLN, PLPP6, PLS3, PLSCR4, PLXDC2, PMP22, PNMA2, POFUT3, POGK, POGZ, POLK, POLR1E, POLR3A, POLR3B, POMP, PON2, PON3, POSTN, PPCS, PPIL4, PPIP5K2, PPM1K, PPM1N, PPP1CB, PPP1CC, PPP1R3C, PPP2R3A, PPP6R3, PPWD1, PRAM1, PRDM1, PRDX2, PREX2, PRIMPOL, PRKACB, PRKCQ, PRKRIP1, PRNP, PROP1, PRP4K, PRPF38A, PRPF39, PRSS35, PRUNE1, PRUNE2, PRXL2A, PSMA2, PSMA5, PSTPIP2, PTAFR, PTCH2, PTGDR, PTGER2, PTHLH, PTK2, PTPMT1, PTPN9, PTPRK, PUM1, PUS7, RAB10, RAB12, RAB18, RAB29, RAB2B, RAB33B, RAB37, RAB40C, RAB6A, RAB6B, RAB8B, RABGAP1L, RABGEF1, RAD1, RAD51B, RAD51D, RADX, RALGAPB, RANBP17, RAPGEF4, RASD1, RASGEF1A, RASSF5, RB1, RBAK, RBM17, RBM18, RBM23, RBM43, RCAN3, RCSD1, RDH13, RDH14, RDX, RECQL, REEP5, RELCH, RELT, RFC2, RFC5, RFX2, RFX4, RGS13, RGS2, RGS5, RHOB, RHOF, RHOH, RHOQ, RHPN2, RIC3, RICTOR, RIMS2, RIOK3, RIPK4, RIT1, RLIM, RMND1, RND3, RNF13, RNF145, RNF168, RNF19A, RNF44, ROBO1, ROBO4, RP2, RPAP3, RPE65, RPH3A, RPL15, RPL37A, RPL7A, RPP25L, RPP40, RPRD1B, RPS26, RPS4Y1, RPS6KA5, RRAGB, RSL24D1, RSPO3, RSRC2, RSRP1, RTN1, RTN4, RXRB, RXRG, SAMD13, SAP18, SAPCD1, SBDS, SCAF11, SCAMP4, SCARA5, SCARB2, SCD5, SCEL, SCN2A, SCN8A, SCO1, SCRN1, SCYL1, SDHAF3, SDR9C7, SEC24A, SEC63, SELE, SELENOS, SENP6, SENP7, SEPTIN7, SERPINB2, SESN1, SETMAR, SF3B1, SF3B3, SF3B5, SFRP1, SFRP2, SFXN3, SGK3, SGPP1, SH3BGRL, SHOC2, SINHCAF, SIRT5, SKA1, SLA2, SLC10A4, SLC11A2, SLC16A1, SLC17A1, SLC17A6, SLC17A9, SLC19A1, SLC1A1, SLC20A2, SLC25A11, SLC25A17, SLC25A24, SLC25A26, SLC25A32, SLC25A51, SLC26A3, SLC26A6, SLC26A8, SLC28A3, SLC29A2, SLC2A12, SLC2A3, SLC30A5, SLC35A3, SLC35A5, SLC35F5, SLC38A2, SLC38A3, SLC39A6, SLC49A4, SLC52A3, SLC6A14, SLC71A1, SLC7A6, SLC7A7, SLC8B1, SLURP1, SMAD1, SMAD5, SMAD9, SMOC1, SMPDL3A, SMTNL2, SMYD1, SMYD2, SNAPC5, SNF8, SNRNP27, SNRPF, SNX16, SNX18, SNX24, SNX5, SNX7, SNX9, SOCS4, SOCS5, SORBS2, SOX10, SP1, SPAG9, SPARC, SPART, SPATA4, SPATA9, SPCS1, SPIN1, SPRED1, SPTBN5, SPTSSA, SRI, SRP72, SRSF1, SRSF2, SRSF5, SRSF9, ST13, ST3GAL6, ST6GAL2, ST6GALNAC5, ST7L, ST8SIA6, STAMBPL1, STAP1, STAR, STARD7, STAT2, STC1, STING1, STK26, STK38, STMP1, STON1, STX17, STX7, SUB1, SULT1C4, SUMO1, SUMO2, SUPT20H, SV2B, SWI5, SYCP1, SYNC, SYPL1, SYT11, SYT4, TACR2, TACR3, TADA1, TADA2A, TAF9, TAGLN, TAP2, TBC1D14, TBC1D19, TBC1D4, TBCC, TBK1, TBX21, TCAF1, TCAF2, TCEAL1, TCF12, TCF3, TCF7L2, TCHHL1, TCL1B, TCP11L2, TDG, TDRD3, TECTB, TEKT5, TENT4A, TERF1, TFAM, TFB1M, TFCP2, TFEC, TFPI2, TGFB1I1, THAP2, THAP6, THBS1, THEMIS, THNSL2, THSD7A, THUMPD2, THUMPD3, TIMM9, TINF2, TIPE1, TKTL1, TLCD2, TLK2, TLR3, TM4SF1, TM9SF3, TMC8, TMEM106B, TMEM167A, TMEM167B, TMEM182, TMEM184A, TMEM185B, TMEM186, TMEM220, TMEM231, TMEM237, TMEM25, TMEM41B, TMEM50B, TMOD2, TMPO, TMTC4, TMX3, TMX4, TNIP1, TNKS, TNRC6B, TOM1, TOMM34, TOMM5, TOP3A, TOR1AIP2, TOR3A, TP53, TPM4, TRAPPC11, TRAPPC2L, TRAT1, TRIM2, TRIM23, TRIM25, TRIM55, TRIM63, TRIT1, TRMT10A, TRMT10B, TSC22D2, TSLIG3A, TSNAX, TSPAN12, TSPAN7, TSPYL4, TTC14, TTC19, TTLL11, TTLL2, TUBB, TUBGCP2, TUBGCP3, TVP23B, TXNDC12, TXNL4B, UAP1, UBA6, UBE2D4, UBE2F, UBE2Z, UBE3D, UBL3, UBL4B, UBLCP1, UBR2, UBR3, UBR5, UBXN2A, UBXN8, UGCG, UGDH, UGT2A3, UHRF1, UPF3A, USH2A, USP10, USP27X, USP30, USP38, USP46, USP48, UTP15, VAPB, VASH2, VBP1, VCL, VEZF1, VIM, VIP, VMA12, VPS26A, VPS26C, VPS37A, VPS4B, VSIG4, VSNL1, VSTM2A, VTI1A, VWC2, WARS2, WASF1, WASL, WBP2NL, WBP4, WDFY2, WDR43, WDR48, WDR59, WFIKKN2, WIF1, WIPF1, WWP2, XRCC2, XRCC4, YAF2, YARS1, YARS2, YEATS2, YIPF6, YIPF7, YPEL3, YPEL5, YRDC, YTHDF1, YTHDF3, YWHAB, YWHAQ, ZAP70, ZBTB6, ZC3H15, ZCCHC12, ZCRB1, ZDHHC16, ZDHHC2, ZDHHC21, ZFAND1, ZFAND5, ZFP2, ZFP36L1, ZFP64, ZFP69, ZFX, ZHX1, ZKSCAN8, ZMAT4, ZNF148, ZNF181, ZNF2, ZNF215, ZNF236, ZNF286A, ZNF292, ZNF304, ZNF341, ZNF345, ZNF382, ZNF512, ZNF527, ZNF555, ZNF567, ZNF570, ZNF655, ZNF710, ZNF830, ZNF891, ZNHIT3, ZPBP2, ZRANB1, ZYG11B
